Source: Rummagene, which extracts columns of genes from supplementary tables. Genes are given as human symbols even where the study used another organism, and not in the table's order.

Genes (25): CYP2J2 PTGIS NRP1 PAK6 GPC6 ICAM1 ITGA11 EHF SLBP HOXA10 HSD11B1 RIPK2 TP53 HOXB5 SPC25 IL24 NCAPH JAZF1 TIMP4 HOXC5 DCLK1 CNKSR1 LAMC2 NTRK2 TBX2
Column: OGI2011-719059.nxml--Function
Caption: in the control of inflammation, the immune response, apoptosis, cell proliferation, and lipid metabolism (**Table 2**)  Gene list summarizing the biosignature of the eutopic cladeF2SP1CDKN2ARARAPTGS2MDM2BCL2L1

Genes (19): ABCA1 BAD MDM2 DRD2 RARA TPM3 JAG1 CD36 KCNJ5 MMP1 SP1 CD68 BTRC IL1RN CD19 FADS1 F2 EGFR CDKN2A
Column: OGI2011-719059.nxml--Gene_symbol

Genes (18): JAG1 BAD RHOA MDM2 BCL2L1 SP1 PTGS2 BAG6 EGFR CD68 TPM3 KLK3 FADS1 AKAP13 CD36 IL17A CDKN2A NOS1
Column: OGI2011-719059.nxml--Unnamed_2

Genes (13): PTGS2 RARA BCL2L1 BRCA2 JAG1 MMP1 CMA1 IL17A SP1 CD36 F2 EGFR RHOA
Column: OGI2011-719059.nxml--Unnamed_3

Genes (13): BCL2L1 RHOA PTGS2 CNR2 MMP1 IL1RN EGFR MDM2 CD36 IL17A NOS1 BRCA2 DRD2
Column: OGI2011-719059.nxml--Unnamed_4

Genes (7): MDM2 RARA PTGS2 BCL2L1 F2 SP1 CDKN2A
Column: OGI2011-719059.nxml--Unnamed_5

Paper: PMC3238413
